Gene lists read by software from the paper's tables and supplementary files (Rummagene). Names were converted to human gene symbols, whatever the organism studied; row order is not kept.

Genes (28): ACVR1B AKT3 BCL2 CCND1 CD38 CREB1 EGFR FOXO1 IGF1R JUN KRAS MAP2K2 MAP3K3 MAPK1 MAPK8 MAPK9 MYC MYLK3 NRAS PIK3CG PRKACB RAF1 RELA SCD SMAD4 SNAI2 VEGFA XIAP
Column: 41598_2020_59142_MOESM1_ESM.doc-2-Name
Caption: samples for each cancer type taken under the study is shown in supplementary table **1**  Supplementary information

Paper: PMC7012856
